Paper: PMC12206140
Gene lists read by software from the paper's tables and supplementary files (Rummagene). Names were converted to human gene symbols, whatever the organism studied; row order is not kept.

Column: main.nxml-Table_2-Gene
Genes (10): YTHDF3, FTO, METTL14, GAPDH, PMP22, YTHDC1, METTL3, YTHDF2, ALKBH5, YTHDF1

Column: mmc1.docx-0-Gene; mmc1.docx-1-Protein
Genes (8): FTO, YTHDF2, METTL3, YTHDF1, ALKBH5, YTHDC1, YTHDF3, METTL14
